Paper: PMC9939991
Source: Rummagene, which extracts columns of genes from supplementary tables. Genes are given as human symbols even where the study used another organism, and not in the table's order.

Column: CNR2-6-e1701-s003.doc-0-Supplement_table_1_Expression_levels_of_genes_highly_expressed_in_castration_resisntat_PDX_models_top_30_1
Caption: tumor at PSA 7.6 ng/ml with initial Gleason score of 5 + 4, and KUCaP**1**  SUPPLEMENTAL TABLE 1 Expression levels of genes highly expressed in castration resistant PDX models (top 30)  Click here for additional data file
Genes (27): ARMCX1 C1QTNF9 EPB41L3 FOXP2 GAGE12C GAGE12D GAGE12E GAGE12F GAGE12G GAGE12H GAGE12I GAGE2C GLRB IL13RA2 ITGBL1 LYPD1 NELL2 NLRP3 NSUN7 OR51E1 OR51E2 PANX3 PWWP3B TPTE XAGE1A XAGE1B ZNF215
